Gene lists read by software from the paper's tables and supplementary files (Rummagene). Names were converted to human gene symbols, whatever the organism studied; row order is not kept.

Genes (173): DGKI PLK2 SERPINB5 MGAM SULF2 DNAI3 NADSYN1 SLC44A5 ALOX5 FAM194C SAC3D1 HES2 DPEP1 DRAM1 PTCHD4 DDB2 EPN3 LAMA3 ABCA12 DGKA GPR87 CCDC90B PRKX TOB1 KCNN4 CDKN1A CDC42BPG NTPCR PRDM1 FBXO22 ISCU PLCL2 KCNC2 CCNG1 PTPRU DDIT4 FAS LYNX1 PANK1 BAX PSTPIP2 MICALL1 PGPEP1 TP53INP1 MYBPC3 ANKRA2 ABCA1 ACER2 KSR1 SESN1 TNFRSF10B ADIG ITGA9 COL17A1 XPC PRKAB1 RRM2B GDF15 PKP1 FBXW7 DOCK8 ABCB9 SF3B6 TNFRSF10C AEN PROM2 SESN2 VCAN TM7SF3 PCARE SCN2A ASTN2 EPS8L2 ITGA3 PLXNB3 INKA2 ICAM1 CPO RFNG NECTIN4 DUOX1 INPP5D APOBEC3D TIGAR POLH CBS COL5A1 PML CMBL BBC3 LDLRAD1 PTPRE SDC1 TP53I3 PGAP1 AKR1E2 RPS27L SLC30A1 LRP1 DAO MIMS2 ESRRB PTP4A1 PHLDA3 COL6A3 HSPA4L RHOD ZMAT3 COL4A1 FDXR TP53I11 PARD6G TRIAP1 APOBEC3H GRIN2C KANK3 CHAC1 LAPTM5 KLHDC7A SLC60A1 BTG2 NINJ1 IKBIP EBI3 UNC5B PPM1D KDM4B ZNF219 EFNB1 BLOC1S2 GBE1 ANKUB1 WRAP73 DCP1B FRMPD2 PLEKHG1 ASCC3 ARHGAP30 TRAF4 TSKU C6orf58 APAF1 ATP2B2 PNLIPRP2 CYFIP2 ACTA2 CD82 TAF3 APOBEC3C TCERG1L CPE ZNF337 ORAI3 CEP85L TCP11L1 NTRK2 AMZ2 CPN1 ADGRG1 RINL ZNF79 HHAT TMEM63B ANXA4 ADAMTS7 COL20A1 SUSD6 GJB5 SYTL1 CFAP144 MDM2 NTF3 ASS1
Column: elife02200s001.xlsx-Sheet1-Table_S1_Genes_upregulated_at_the_transcriptional_level_in_HCT116_p53_cells_treated_with_Nutlin-3a_for_1_hour_as_detected_by_GRO-seq_198_genes
Caption: annotated gene loci transactivated upon Nutlin treatment only in HCT116 p53 +/+ cells. See **Supplementary file 1**  Genes upregulated at the transcriptional level in HCT116 p53 +/+ cells treated with 10 μM Nutlin-3a for 1 hr as detected by GRO-seq (198 genes). DeSeq algorithm was used to detect annotated gene loci whose GRO-seq signal was statistically different between DMSO- and Nutlin-treated cells (adjusted p<0.1). Columns in this table indicate: (a) Gene name, (b) Whether the gene was previously identified as a direct p53 target gene in the literature, (c–f) Whether the gene was predicted to be a direct p53 target gene by one or more recent studies employing ChIP-seq and microarrays (Figure 2—figure supplements 1 and 2), (g) fpkm in p53 +/+ control, (h) fpkm in p53 +/+ Nutlin-3, (i) Fold induction, (j) Protein Function, (k) Putative downstream pathway within the p53 network, (l) References describing the gene as a direct target, putative target or establishing gene function.DOI: http://dx.doi.org/10.7554/eLife.02200.016

Genes (216): PTP4A1 CPSF4 CCP110 RAD51C GLRX LPXN NEFL FAS PGF PRKAB1 RBPMS2 PIDD1 SERTAD1 DDB2 SEMA3B EBI3 CERS5 CSTA CDH10 PLEKHF1 VWCE HLA-C TAB3 TLR3 PDE4C BMP7 CCND2 PADI4 SUGCT GPX1 ASTN2 FHL2 ANKRD1 DUSP14 SFN ADA RGMA PRKAB2 TMEM68 MCC SCN4B PARD6G IGFBP7 DNMBP GNAI1 MICAL2 ZMAT3 MAD1L1 GLS2 PPP1R3C PPFIBP1 SCN2A ZBTB5 PANK2 TIGAR COL7A1 MARCHF4 DYRK3 FBXW7 POLH ITGA2 TSKU DGKA SERPINE1 INPP1 DUSP5 BLOC1S2 CPE TSPAN10 IP6K3 SERPINB5 IGDCC4 TEX9 CA12 BTG2 TSGA10 PLK3 FBXO22 ALOX5 RGL1 TMBIM1 ANKRA2 ARHGEF3 GASK1B TRIAP1 TRIM22 EPN3 NINJ1 TRIM38 ITGA6 DDR1 TP53INP1 PDLIM4 PLCL2 RFTN1 DNAI3 SP110 ACYP2 BAX APOBEC3C ABCA12 SYTL1 MIMS2 EPHA2 TRIM35 IVL CDIP1 TNFAIP8 PCDH7 TRIML2 SESN1 NECTIN4 BLCAP TMEM200A CAVIN2 RNF19B MARCHF11 BBC3 INKA2 PANK1 SLC12A4 ANXA4 TSPAN11 LAPTM5 FUCA1 SRSF8 ACTA1 CMBL TNFRSF10B KRT15 GRHL3 SLC52A1 ATF3 FBXO32 MAST4 HSD17B3 CPEB2 CPEB4 BHLHE40 TGFA PHACTR3 RRAD DHRS3 FOSL1 SDC4 TP53I3 CSGALNACT1 ZNF561 GADD45A NLRP1 CYFIP2 ASPA DRAM1 NKAIN4 ICAM4 XPC DOCK8 CD82 ASCC3 ARC CCDC90B MAMDC4 CES2 GPR87 NTPCR SUSD6 FDXR PTPRU GDF15 CYRIA CD44 SULF2 TIMM21 TMT1B TM7SF3 CST5 PSTPIP2 RPS27L SLC25A45 PDE2A HLA-B BTG1 SLC9A1 CDKN1A TAP1 PAPLN CORO2B KITLG FAM13C ORAI3 CTHRC1 ACSL6 PTPRE FLRT2 RNASE7 PPM1D MDM2 DCLK1 ENC1 PLCXD2 SLC16A10 AK3 COL13A1 RRM2B ISCU NADSYN1 SCIN TAFA2 FOXD2 C10orf88 MYLK CCN2 CLDN1 CCDC51 ATG4A FGF1
Column: elife02200s002.xlsx-Up_in_Menendez_U2OS_223-Genes_bound_and_upregualted_by_Nutlin_and_or_Doxorubicin_in_U2OS_cells_extracted_from_Menendez_D_et_al_Nucleic_Acid_Research_2013
Caption: levels and ChIP-seq measurements of p53 binding reveals little overlap between the experiments. See **Supplementary file 2**  Lists of genes bound by p53 as defined by ChIP-seq and concurrently upregulated or downregulated as defined by microarray measurements of RNA steady state levels. Related to Figure 2—figure supplement 1A,B. See ‘Materials and methods’, ‘Computational Analysis–Meta-analysis of published investigations of the p53 transcriptional program using a combination of microarray and ChIP-seq data’ for details.DOI: http://dx.doi.org/10.7554/eLife.02200.017

Genes (51): TMEM100 ARHGAP18 ATAD2 NOX4 BNC2 RASAL2 ADGRL3 RSPO3 TPD52 FOXP1 IL17RB APBB2 LMNB1 SLC2A12 EMP1 CRISPLD1 RFX3 MID1 ZNF608 KLHL13 SEMA3E ST6GALNAC5 NAV3 NF2 NCAPD2 ANKRD30BL RTKN2 GSK3B ARSI OLFML2A GPR137C EPHA5 MBOAT1 CDC27 KIF15 AGAP1 MCM5 NMU E2F8 MELK ST6GALNAC3 MAP3K20 ZNF367 IMPA2 LDLRAD4 THSD7B PRICKLE1 SLC1A3 NEGR1 PDLIM1 GPHN
Column: elife02200s002.xlsx-Up_in_Menendez_U2OS_223-Unnamed_5; elife02200s002.xlsx-All_repressed_genes-Menendez

Genes (333): DNMT3B DORIP1 PMAIP1 PTPRB NHERF1 MAST4 CACNA2D2 TACC2 CAMK2B HHATL EEIG2 YPEL3 CRISPLD2 SCHIP1 CDH8 NOS1AP PLTP POLH IP6K3 SDC1 SERTAD1 HES5 MFHAS1 CAV1 AMOTL1 ANXA4 IKBIP NFATC1 TSPAN11 MIMS2 DRAXIN SIRPA OAS1 TMEM243 SESN2 TRIM8 PAQR7 FRS2 PTAFR DAB2IP TP53INP1 ARHGAP30 TSLIG3C PGAP1 MICALL2 ISCU GRHL1 FOXS1 PODXL SMAD5 SFN ICOSLG TRIAP1 GXYLT1 CARD10 CCNK PADI4 PGF PLXNB2 MYOF ABCA12 INSYN2A ANO4 HOGA1 FECH TMT1A MLC1 SEC22A FBRSL1 TMEM204 CMTM4 PLK3 WFDC5 PIM2 PLA2G15 DDR1 TMEM52 LFNG DUSP14 SH3TC1 RALGAPB WDFY2 SNN E2F7 FRMD8 SLC38A3 CRIP2 AGRN FOXL2 CNIH4 TRANK1 LCE1B ITM2A SH3BP2 MAD1L1 IGDCC4 UBASH3B HIPK3 ZFP90 PLXNB1 C1QTNF12 PCSK9 FA2H KDM4B GPR17 SLC46A1 BLOC1S2 CFLAR INSM1 CASP6 AKR1B10 LPAR3 WNT9A TNFSF4 ZNF667 SDC4 MYO6 AKAP9 MARK4 IL7 STXBP3 ZBBX CALD1 DRAM1 MEGF6 SERPINB5 NTPCR PPIF TIGAR SUSD2 CD274 RPS27L KITLG FUCA1 COL16A1 BAX TM7SF3 GADL1 PLK2 CABYR EPPK1 ZNF385A ENPP2 SLC25A45 ORAI3 FGF1 NADSYN1 BTG2 NINJ1 SKI PCLO CLCA2 KSR1 GDF15 MED16 FOSL1 UBR5 SGMS1 SOCS4 SLC35D1 CES2 LAMC1 TP73 OGFRL1 ADGRG1 MAPKBP1 LAPTM5 CRACDL TP53I3 ZMAT3 AGTRAP RAD51C HPN INKA1 AEN NATD1 EID2B TNFAIP8 MON2 TNFRSF14 MIB2 PPM1D USP31 FADS3 TLNRD1 RETSAT VCAN STX6 KDSR PKDCC ZNF79 TSPAN33 DNAJC21 FMO4 GPC1 KAT2B FDXR ARRB1 CYP4F3 EPHA2 RPS6KA1 PLAT WSCD2 SPSB1 SAMM50 DSC3 SLC9A1 PLCL2 RELL1 SLC2A8 CSF1 SAC3D1 HSPA4L SLC44A3 SULF2 TGFBRAP1 LIF CEP120 RNF19B BMP7 HHAT PRKCD GRM8 CEP170B IER5 PPP1R14C CMIP ASCC3 HBEGF TLCD4 MCC PLLP CSTB AIFM2 CYP4F2 MDM2 CHST3 ADRB2 EPHB4 TIPE1 PLXNB3 CEP43 SPATA18 ICAM2 WNT4 ABTB2 COL27A1 DCLK1 TGFA LRP10 ITPKC GAMT MYORG HS3ST4 KLHDC7A CBLN2 KCNB1 PALMD FSTL3 GPR87 PRKAB2 C14orf180 ABHD4 ITGA3 TUSC1 DDB2 TNFRSF10D HRCT1 MACROD1 AK1 GAREM2 SUSD6 VWCE MAPK11 CYFIP2 BCAS4 FOXO6 RHBDF2 CDKN1A BGLAP HRAS KANK3 ZBTB42 COL7A1 STK11 GADD45A CDIP1 GLS2 EI24 PADI3 ITPRIPL2 BLCAP RBM38 PHLDA3 PRAP1 ZFPM1 MR1 GATA5 HES2 EPS8L2 NUPR1 PAK4 PLEKHA8 IKBKB MRPL49 NOL4L KCNQ1 POLR3GL KIF5A FCHSD2 RIPK4 RRM2B TBC1D2 FAM13C TNFSF12 MYL10 FBXO22 AXL CCDC117 SLC35G2 CTNNBIP1 KCNJ12 TP53I11 ZNF319 NOPCHAP1 BICDL1 ACYP2 MICALL1 RGS16 CANT1 COL9A3 CD82 TRAF4
Column: elife02200s002.xlsx-Up_in_Schlereth_SAOS2_337-Genes_bound_and_upregulated_upon_overexpression_of_p53_variants_in_SAOS2_cells_extracted_from_Schlereth_K_et_al_PLOS_Genetics_2013

Genes (694): SORL1 KIF1B CLGN TNRC6C EVI5 TNFRSF10D EFR3B RASGEF1A GDF9 EDAR BTBD10 ZCCHC24 GPD1L MED12L MARK4 MID1IP1 MAFB ZNF383 TRAK2 TGFBRAP1 TRAF4 RPRM CLEC10A NRP2 ZNF532 IKBKB DAPK1 STX1B SYNE2 NTN1 PTGS2 ATF3 AMER1 PHLDA3 MAPRE3 NINJ1 SLC37A2 RGS12 IRF1 FRMD8 GLDC PRKCI FOXN2 PRODH PMS2 ESRRB NGFR TOX SERPINE1 NADSYN1 NCF2 ERO1B SLC12A7 LDLRAP1 RIPK4 ZNF79 BAMBI NAA60 FAM78A MYO10 RALGPS1 STEAP2 IRF6 RNF144B ACVR2A MYB CEP85L FRY CCDC138 FITM2 SYK ZC3HAV1 GCFC2 PPM1A SLC38A3 PPM1D EGFR TRAK1 ARNT2 GADD45A MRAS DNAJC18 PCGF5 ANKRA2 DEPDC7 EHHADH MEF2A CMBL SSBP3 NDC1 TBX19 FBXW7 RNF128 TP73 CACNB2 SGK2 INPP5B ZNF654 PTGES BCL6 TMOD2 TP53I13 TMEM65 PDK4 KCNJ11 TNFRSF10A ARID3A ARTN CEMIP2 SPRY1 CXorf58 LIMA1 ZMIZ1 SLC9A2 EPB41 ATP8B1 AKAP19 ST3GAL4 HEYL GDPD5 AFF1 PFKFB3 RAB6B ABHD4 VCAN THBS1 PTAFR TRIM8 MAML3 FGFR3 CMTM3 PSTPIP2 RTN4R PDE5A WWP1 CHCHD7 SYTL2 PRKCD GPR37 FERMT1 RFTN1 FAM53B ANXA4 CERS4 CYFIP2 STXBP3 SLC36A1 ZFP90 WNT7B DNAJC21 MCAM HAPLN3 CFLAR NLRP1 TSNARE1 RBM38 DGKH IFIT1 IRAK4 PXDC1 REEP1 CYP2S1 PLAGL1 TSPAN1 SRGAP1 RET ABTB3 CRIP2 DEPP1 LLGL1 ROR1 HES2 SIRPA RUFY2 ENC1 NR3C1 KCNG3 PLCXD2 HES6 ARHGAP10 SIAE TGS1 GNA11 CDK14 UBASH3B SAMD9 PADI3 SPTB SIK1 RGS16 RALA TIGAR CD46 HS3ST3B1 PKIG PCBP4 BMPR2 GRAMD2B AK1 F2R ZDHHC21 PMEPA1 RETREG1 TFAP2A FCHSD2 SGMS1 CTSH DPYSL4 MAP6D1 NUAK1 ZNF296 COBLL1 PML CHRNA7 ZNF611 GLYATL1 CAV1 CEP68 PRKRIP1 PTPN3 EDEM3 ELOVL3 WDR7 FTH1 MTCL2 SEC22A BTG2 PIK3R1 PLK2 SLC25A25 POPDC1 NFE2 SNTB2 ARG2 ID2 ELOA2 TAB3 TASL CRISPLD2 SLC29A3 SEMA3B OR8G5 TSSK2 BRMS1L ZFYVE1 OR51B2 AQP3 DOCK4 MLH1 SLC1A3 SUCLG2 TMEM63A RNF13 DRAM1 ACTA2 AXDND1 FMNL2 DNAJC28 THEMIS2 PALM AHNAK2 VDR SLC5A3 TMEM117 MREG ATP5PB ABCG2 MFAP3L SYNE3 ZNF561 ADAP2 SLC7A6 KDM2B FAM76A LPP PGAP1 CLIC5 EPHB4 STON2 TSPAN18 NR5A2 UST NECTIN1 N4BP2L1 TRIAP1 RGS1 ELMOD2 DENND2C RASSF4 PRRG4 TMCO4 SLC35D1 MAP3K12 EPM2AIP1 CORO2A TBC1D31 FAM167A FAS ZBTB5 SERPINB5 SMAD7 IGF1R RALGDS GRHL2 CITED2 DDAH1 MGLL NOCT MYO6 DCAF17 KCNJ12 PRICKLE1 TUFT1 DAB2IP TFAP2C PAG1 SIDT2 CORO1A NR4A3 SDC3 SLIT2 NXPE3 CCNG1 RAPGEF5 PLCB1 GRK5 E2F3 ZNF555 PDGFC VSIG1 CH25H TBXA2R RNF168 BCL2L11 EXT2 RGCC CCDC90B RGS20 LGSN RHBDF2 DOC2B CTNNBIP1 IFIT3 A4GALT TUT4 DOK3 TNFRSF10B ZNF777 RASGRP1 SLC60A2 TPST1 ABTB2 CPM SEMA6A SNN LIFR KLHL21 GARNL3 NUDT11 CD82 OPALIN IL1RAP TEAD3 KMT2C PRKAB1 RBM43 TSC2 PHACTR2 KCNQ1 SLC30A1 KCTD21 ZNF600 APOBEC3C LCE3C TMOD1 OXR1 MYORG ABCA12 GOLIM4 IRF5 VSIR ARVCF MYO5A CPE VASN TGFBR1 LAMP3 KCNK13 TTYH2 ARAP1 TAS2R38 PARD6G DRC8 AGAP1 STAT4 FCHO2 SIPA1L2 ASCC3 TLR6 GAB1 MOB1B CKAP2L IL7 SESN2 GTF2IRD1 BMP8A ERAP1 ITGB8 MON2 RCHY1 TGFBR3 PDE3A ZNF195 CSNK1G1 SCAMP5 ASAH2 ABHD5 CAMTA1 EIF2AK2 INSR ONECUT2 RCVRN SLC4A11 ENPP1 LACC1 RND3 OTULINL TRIM7 MINDY3 SNRNP48 CCL19 GALNT5 FDXR USP31 GLCCI1 CHD9 CLN8 AKAP9 TMEM184C NDRG4 MDM2 ABCG4 MR1 SUSD6 SMAD5 STEAP3 OSR2 RNF19B CDIP1 PIGF PCLO RNF152 SFN CRISP1 ORC4 DMTN GAREM1 PTX3 ESRP2 EDEM1 ATAD2B TM7SF2 ELL2 MORC4 CASP6 CCNK ABHD15 HIPK3 SH3BP5 SERINC5 PRSS23 ADARB1 CHST3 PTPRE SPATA6 SKI PRKX GSDME SGK1 VSNL1 PGF DUSP19 SLC44A5 MTURN LAMA3 PTPRJ LRRC1 BMP2K CDC42EP3 MED23 AMACR SYNJ2 CD1E SNAI2 TSKU KIF26A P2RY2 INPP4B EPHB3 TINAGL1 ZNF440 SIX1 COQ8A METRNL SLC2A2 C5AR1 KAT2B ICOSLG GPR155 RETSAT EPN3 HEPACAM SASH1 TMTC3 SPATA7 USP6 MTSS2 INPP1 PTP4A1 DDB2 ZFP82 FBXO32 EPB41L4B SENP6 PDLIM5 BID TIAM2 CES2 PALMD SMTN MOSPD1 HTT TNS4 DNAJC6 NSD1 ARHGEF6 RNF185 PMAIP1 RABGAP1L ZC3HAV1L PPM1L PTPRG MACC1 PLK3 NUP62CL ZNF30 TFCP2L1 ARRB1 LDB1 CNGA1 LUZP1 COL12A1 INKA2 LHFPL1 CCDC110 DSC3 DUSP14 TMTC1 IL10RA BAX WDFY2 ZYG11B NCOR1 OR51B6 GDF15 CEMIP SUSD2 XPC WNT4 RANBP17 UBXN2A KCTD1 FZD6 DENND6A CDKN1A NOTCH1 PERP TGFA MICALL1 ARHGEF4 AEN LIMD1 PLLP NHERF1 MDFIC PRXL2A TMEM106B EOGT GXYLT1 RBM44 MET SLC19A2 NT5E NFIA IL4R LIF INPP5D BMP7 GALNT10 TET2 RDH10 APC CNNM4 ZMAT3 SYNC NOTCH3 MTCL1 PCSK5 SLAMF6 CDR2L RRM2B XYLT1 SLC25A16 TENT5C POLH KIF9 DUOXA1 AIFM2 TP53INP1 GID4 DNAI3 FOXP2 CCDC134 RASD2 IRS2 ST8SIA3 PHLDB2 EML1 ZC3H6 SNX2 GIT1 CAPN7 CCBE1 FOXP4 SCARA3 HSPA4L EPHA2 HSPA12A SULF2 PCGF3 HSD11B2 MCC ZDHHC9 MERTK CSPG4 NPNT TTC39C STX6 CEACAM1 METTL8 EDN2 SCN3B CYP4F3 HIP1R PIK3C2B TLR3 SOCS4 TTYH3 TP53I11 NFKB1 CACNA2D2 NBEAL1 SEMA3F DUSP7 OGFRL1 ABHD6 WDR70 PLCL2 SESN1 SPSB1 DRAXIN DENND1B APAF1 STKLD1 ENPP4 AMOTL1 RAB27B NRBP2 OR4A5 TP53I3 KCNAB2 SP110 ADGRG1 OSBP2 ITPKB GLIPR2 YPEL3 PRF1 HOXA11 GRAMD4 LGR4 PODXL PRKCH ACER2
Column: elife02200s002.xlsx-Up_in_Wang_HCT116_705-Genes_bound_and_upregulated_upon_overexpression_of_p53_in_HCT116_p53-_-_cells_extracted_from_Wang_D_et_al_Cell_Death_and_Differentiation_2013

Genes (77): TP53 CDC25C MELK ZNF367 IMPA2 NF2 ARSI VDR ADGRL3 HSPA8 LHX4 DSCC1 NCAPD2 MCM5 KCTD12 MBOAT1 ANLN RTKN2 AGAP1 MAP3K20 SLC2A12 KLHL13 GPHN GPR137C NOP16 PDLIM1 OLFML2A SLC1A3 NMU RSPO3 STAG1 ARHGAP18 LDLRAD4 LRRN1 CCN2 CDC27 ATAD2 UTP15 HJURP BNC2 HEG1 NTRK2 RWDD2A ZNF608 PKN2 EMP1 LRRC37A3 EPHA5 ST6GALNAC5 FOXP1 ANKRD30BL NOX4 AGPAT4 MSH2 GSK3B IL17RB SEMA3E TMEM100 RFX3 EPSTI1 E2F8 RASAL2 THSD7B SLC38A4 KIF15 H2BC18 ST6GALNAC3 NEGR1 PRICKLE1 CRISPLD1 NUFIP1 TPD52 MID1 PPIF LMNB1 NAV3 APBB2
Column: elife02200s002.xlsx-All_repressed_genes-ALL_repressed

Genes (8): CDC25C DSCC1 TP53 MSH2 ANLN STAG1 VDR HSPA8
Column: elife02200s002.xlsx-All_repressed_genes-Nikulenkov

Genes (15): CCN2 RWDD2A HJURP UTP15 ADRB1 SLC38A4 AGPAT4 NUFIP1 PPIF NTRK2 LHX4 PKN2 KCTD12 EPSTI1 NOP16
Column: elife02200s002.xlsx-All_repressed_genes-Schlereth

Paper: PMC4033189
